Paper: PMC10130147
Gene lists read by software from the paper's tables and supplementary files (Rummagene). Names were converted to human gene symbols, whatever the organism studied; row order is not kept.

Column: 41598_2023_33923_MOESM3_ESM.xlsx-Supplementary_data_2-Unnamed_16; 41598_2023_33923_MOESM4_ESM.xlsx-Supplementary_data_3-Unnamed_14; 41598_2023_33923_MOESM2_ESM.xlsx-Suplementary_Data_1-Unnamed_12
Caption: Supplementary Information 3
Genes (6): C2, C3, C4A, C5, C6, C7

Column: 41598_2023_33923_MOESM3_ESM.xlsx-Supplementary_data_2-Unnamed_17; 41598_2023_33923_MOESM4_ESM.xlsx-Supplementary_data_3-Unnamed_15; 41598_2023_33923_MOESM2_ESM.xlsx-Suplementary_Data_1-Unnamed_13
Caption: Supplementary Information 3
Genes (5): ACKR2, DIO2, DIO3, MAB21L3, UBA7

Column: 41598_2023_33923_MOESM8_ESM.docx-0-; 41598_2023_33923_MOESM8_ESM.docx-0-gene_name
Caption: the A and C allele after FDR correction for all 15,919 tested genes. (Fig. **S2**)  Supplementary Table S2
Genes (72): AHCTF1, AIDA, AKR1C1, ANKRD29, APOBEC3D, B2M, BORCS6, BTN3A3, C1R, CD109, CFAP70, CLVS2, CREB5, CTH, CXCL16, DEPP1, EPRS1, FH, GLT8D2, GNG4, GNL3, HEATR1, HLA-DRB1, HLA-DRB5, HSD3B7, IER5L, IFI35, IFIT2, IFIT3, IFIT5, IFITM1, ITIH6, ITM2C, KANK3, LGALS3BP, NEMP2, NLRP11, NMI, OAS1, PARP10, PATL2, PBLD, PCDHGC3, PHLDB1, PM20D1, PPFIA4, PTPN6, RABGGTB, RBM47, RNF125, SAMD9, SAMD9L, SELENOP, SP100, SP110, SUSD1, TAF4B, TECPR2, TFB2M, TLR3, TMEM220, TRIM14, TRIM17, TRIM34, TSEN15, TTC39C, UBE2L6, VEGFA, WDR17, YOD1, ZBTB4, ZNF496

Column: 41598_2023_33923_MOESM7_ESM.docx-0-; 41598_2023_33923_MOESM7_ESM.docx-0-gene_name
Caption: significant difference in the expression levels of LRIG1 or SLC25A26 seen using RT-qPCR (Fig. **S1**)  Supplementary Table S1
Genes (11): ADAMTS9, ATXN7, EOGT, KBTBD8, LRIG1, MAGI1, PRICKLE2, PSMD6, SLC25A26, SUCLG2, TAFA4

Column: 41598_2023_33923_MOESM14_ESM.docx-0-
Caption: and 13 genes had a likelihood ratio p-value < 0.05 after BH correction (Table **S8**)  Supplementary Table S8
Genes (52): ADAR, BST2, EGR1, GBP2, HFE, HLA-A, HLA-B, HLA-C, HLA-E, HLA-F, HLA-G, IFI27, IFI35, IFI6, IFIT1, IFIT2, IFIT3, IFITM1, IFITM2, IFITM3, IFNAR1, IFNAR2, IP6K2, IRAK1, IRF1, IRF2, IRF3, IRF4, IRF5, IRF6, IRF7, IRF8, IRF9, ISG15, ISG20, JAK1, MX1, MX2, MYD88, OAS1, OAS2, OAS3, OASL, PSMB8, RNASEL, RSAD2, SAMHD1, SP100, STAT1, STAT2, TYK2, XAF1

Column: 41598_2023_33923_MOESM11_ESM.docx-0-Unnamed_0
Caption: the TCGA data based on likelihood-ratio testing (adjusted p-value < 0.05) (Fig. S4, Table **S5**)  Supplementary Table S5
Genes (32): ADAM12, ATP6V0A4, CFAP100, CMPK2, COX4I2, DAO, DEPP1, DYNLT5, IFIT1, IGF2, IGF2BP2, INMT, ISG15, ITK, LTF, MAP3K19, MX1, OAS1, OAS3, PCDHA12, PCDHA7, PCDHA9, PCDHGA12, PCDHGA7, PCDHGA9, PTTG1, RSAD2, SERINC2, SPATA22, TG, TP63, VGF

Column: 41598_2023_33923_MOESM9_ESM.docx-0-gene_name
Caption: mitochondrial DNA detected in our data were tested for differential expression (Fig. 2a, Table **S3**)  Supplementary Table S3
Genes (13): MT-ATP6, MT-ATP8, MT-CO1, MT-CO2, MT-CO3, MT-CYB, MT-ND1, MT-ND2, MT-ND3, MT-ND4, MT-ND4L, MT-ND5, MT-ND6
